Gene lists read by software from the paper's tables and supplementary files (Rummagene). Names were converted to human gene symbols, whatever the organism studied; row order is not kept.

Genes (141): SLC6A4, FOXRED2, ARHGAP22, ZNF729, RUNDC3A, MS4A15, KIRREL3, ESYT1, SLC22A4, NRG2, IGSF5, CLDN22, RND2, ANGPTL4, TCIRG1, MSMP, RYR1, DOCK11, TRIM21, COL5A2, CSGALNACT1, SLC8A2, NR5A1, ENPP5, QPCT, H3-5, KCNAB1, PDZD7, VCAM1, NTRK3, NDRG2, SDK2, CXCR4, FKBP7, ZNF184, CRACR2A, KRTCAP2, SERPINI1, ANK2, TF, RIMBP2, MTCL3, ITGA10, TMEM38A, FAM149A, GPAA1, NOL8, L1CAM, ATP8A1, JAM2, STK11, MIP, SEMA3G, SLC1A4, FGF7, CMTM8, C6orf89, ANKRD1, ATP2B2, GPX3, LUC7L2, LRRK2, ATP1A3, PHOX2A, RDH10, LRFN3, C6, ATF4, SLC16A6, UBXN7, NUP153, GBE1, HTR3A, KANK3, CDHR1, MEFV, KCNH5, CDH12, MTCL2, EMP3, DRD2, MELTF, TENM3, ZNFX1, H2AC21, RPS6KA6, LOXL4, TMEM178B, GFUS, GPAT3, DACT1, RYR2, COL1A1, DAB2IP, ANGPTL5, SYNE1, H1-2, NRIP1, SPI1, MYH6, EVA1C, H3C15, CNTN4, JHY, OTOA, CEACAM20, MBNL1, PSIP1, NTRK2, ALDH1A2, OTOF, ANGPTL7, TMEM132D, H2BC21, COL16A1, UGCG, OAF, DDX43, FAT1, H3C6, MBL2, EDNRB, PMEL, SALL4, A2M, GPC1, FBLN2, RNFT2, AKAP11, PACSIN2, PCSK6, DHX33, LINGO1, DUSP10, SPEF2, SALL3, GPR176, FAM167A, RAB6A, BRINP3, TBX1
Column: NIHMS2135141-supplement-Suppl__Data_7.xlsx-Budstage_up_Annotation-Gene_Symbol

Genes (344): CLDN7, WNT9B, LSM2, PLK2, UGP2, TMEM182, CYP2C19, PDE11A, GALM, NCCRP1, GSTCD, TINAGL1, CLU, NAA38, POLR2I, SLC75A1, RCBTB1, MBOAT7, LGALS3, HACD3, UBAC1, SMARCA2, SEMA3A, TM9SF2, S100A4, CRYBB1, TRPM4, P2RX7, ACTN3, RNF175, PTPMT1, SPTBN1, MAPK12, PPDPF, CPT2, ELOF1, GRK6, PDXK, RIPK4, AHSA1, STXBP2, OPN4, HK1, TXNDC11, AIFM3, PAPSS2, SYNPO2L, CYBC1, UBE2G2, SUB1, MYBPC2, SH2D4A, TTC19, BOK, TMEM268, TOM1, H2BC21, CYP2J2, PLS3, HOPX, SLAMF6, CNPY1, PRSS35, COL12A1, CFAP65, AGR3, YWHAQ, PTGES3, RABGAP1L, FHIP2B, AKNA, L2HGDH, SGPL1, RHBDL2, ZNF184, CSTB, ANKRD9, TTC32, KIF13B, VGLL1, UBA6, CSRP1, BHLHE40, GRIK3, KCNK10, C12orf43, TMED3, RND3, KGD4, PRDX3, RASSF3, CAPN2, BIRC2, COX15, OSGIN1, DSG2, GAS7, ISL2, SNX5, TECR, DGKB, ADAMTS17, ESD, TBK1, DCXR, ARHGEF10, CAMK2B, PPP2R5B, FSD1, GMFB, CAV2, PIP5K1B, ELOC, ARL4C, GNA14, YRDC, STXBP1, ANXA2, CD9, OCLN, LZTS1, SLC25A24, EIF2AK3, XRCC6, SORBS2, HSD11B1L, RANBP3, PREPL, PKP1, SARAF, IL1RAPL1, HERC3, BCAT2, SLC25A22, ITPR3, BAG4, ACACA, SELENOW, TMEM109, CRYBA4, PDCD6IP, REEP5, ADCY8, ARFGAP3, GALNT6, FBXO9, PLSCR1, ZNF710, RABEP2, CISD1, MYO9B, PKN3, SAMD11, NKX2-3, CNMD, C8orf76, TUBA1A, SPINT2, APOA4, RBM8A, CAPN1, CLDN8, HEBP2, MGME1, MTR, HOMER2, TMEM165, APOD, CAPNS1, FBXO2, ERN2, CHCHD2, CPT1A, FKBP14, KRT8, IPO9, AIFM2, TRIM64C, TBCEL, CYP7B1, GALNT4, RANGRF, KIAA0319L, TBC1D8B, TMCO6, NTMT1, ZIC5, ACOT2, RABGGTA, CFAP97, MORC3, MSRB1, MYOF, GMPPB, PRMT1, MICAL1, UBAC2, SDF2, PCDHA8, TMEM260, CSMD2, EPHB4, CFAP53, RFT1, ROBO2, CORO6, SNAPC2, KRT17, BNIP3, PRKCD, ASL, OST4, SERAC1, FTMT, MGST2, MPPE1, AIFM1, PGAP1, CHURC1, CYB5R3, ANAPC11, ADGRA2, MCCC2, CAVIN2, ADRB2, CAV1, CAPN9, SEL1L, BLOC1S4, MXD4, GALNS, UFSP2, TMEM176A, SLC44A2, ESYT3, C2CD5, PITPNM3, SLC25A23, CYTH4, KRT19, SELENOF, S100A10, NHEJ1, PLCE1, CLCNKA, CLDN4, RPL11, TMSB4X, HPGD, CLK4, GPX2, ACLY, SPEG, H2AC21, CDKN3, TSTD1, ULK2, CKAP4, KIAA1217, LGALS1, VASP, TBX2, DNASE1, VAPB, TMEM238, DHFR, DLX2, GFPT2, CIAO3, EPHB6, NT5C3A, DYNLL2, CTSS, NLRP3, POFUT1, ARHGEF25, PDLIM1, SAMD9, TMEM258, SH3TC2, TBX3, TCP11L2, SDF4, HVCN1, PLXNB3, METTL4, LAMP2, ZP4, ITGAV, LRRK2, DCUN1D2, EPPK1, UNC119, CPNE1, RNF145, MRPL10, PSD2, H3C10, PTPRG, FGF10, ORC5, ACTA1, SP1, LMBRD2, SPRYD4, ANKK1, ARPC4, MYB, CYBA, NRM, RBCK1, PIK3C2G, PLCXD1, ACVRL1, NECAB3, BIN1, GINS2, VCF1, IL17RA, TENM4, APOO, STRBP, POU2F2, AKTIP, ADIPOR1, LPP, MSH3, GSTP1, SDF2L1, EVPL, ZZEF1, EIF4EBP2, PARP9, PLPP5, TMEM45B, RNFT1, EDEM1, XIRP2, PROX1, MPZL2, SEMA4D, BZW2, PRRC1, TMEM263
Column: NIHMS2135141-supplement-Suppl__Data_7.xlsx-Budstage_down_Annotation-Gene_Symbol

Genes (487): SQSTM1, DTX3L, ABL2, LCNL1, SLA2, POLR3F, HSPA5, RPL30, EHHADH, UPB1, FOS, SLC4A11, POFUT1, PRG4, UBD, GABRR1, UGT2A3, ALDH8A1, BCL2L13, CAVIN2, UGT1A1, CALR, LRP1, ABHD13, LETM2, HK2, TMEM41A, MRPS23, PSMB4, PHLDA2, CYP46A1, SCG5, PDE6C, ACSL5, KIT, SNPH, IRF1, DDIT4, TP53, LZTS1, GBE1, RRM2, CLPTM1, HARBI1, MS4A4A, MFSD6L, SELPLG, FST, PAPPA, CASP8, PFKFB4, CEP152, SERPINH1, PKP3, ANGPTL4, TRAPPC3, MYL3, HTRA2, LDHB, CBR1, SDF2L1, ACE, MANF, JAML, GNPTAB, CXCR4, RRP7A, METTL9, ACOT2, MIMS1, MRPL2, VCP, EXO5, SAMD9, GPD1, B4GALT1, CYP24A1, PGP, HLA-A, EIF4EBP1, NKX2-3, UCN, MGST1, GIMAP4, MRPS24, NKX2-6, THSD4, LPCAT2, CYP3A4, MAPK12, VDR, RNF14, PCMTD2, CLCC1, PRPF38B, PDCL, KCNH5, FTMT, BAX, IFFO1, MYO1H, G6PC1, ZFAND2A, NFE2L2, ODC1, CES1, AGR3, SESN3, TPK1, ATXN1, ATP5PO, FOXO3, PSMA6, ZBED1, HSPA13, TMEM132E, METRNL, ATP6V1C1, SLC16A9, GDPGP1, CTH, FIBP, STK11, CHRM4, FMO5, HSPH1, TRDMT1, IGF2, PDIA3, CIC, GJA9, CPD, FZD5, BCL2L14, TSPAN18, CCNL1, SDF2, CALCOCO2, SLC25A17, SP1, RSL24D1, CRACR2A, FAM110C, DNASE1, MRPL44, GCA, MBL2, ITM2B, HSCB, FLT3, CERS4, ANKRD34B, MRPL49, ALDH9A1, ITIH3, TXNIP, SCIN, HES5, LRRC75B, SEMA4G, HEXB, ANKRD50, HTR3A, SMU1, SLC7A1, TNFAIP6, SLC45A4, PTTG1IP, CARD11, NOC4L, CRACD, FBXO2, MIEN1, PTP4A2, VRK2, MRPS28, GADD45B, DNAJC2, RSPO1, PTH2R, KMT2A, MGST2, SLC47A1, MMP9, EEF2, CSGALNACT1, PRKCQ, ITIH4, GTPBP1, RPL22L1, RHOU, NCAPD3, PIR, NOD2, ASMTL, LDLRAP1, LAMP2, DUS3L, CANT1, NAPA, LRPAP1, PTPDC1, IL17RD, CDPF1, KIAA2013, FAM149A, KLHL6, ARPC5, NUDT6, EPPK1, CCDC88B, SLC35B1, QTRT2, GRK7, GLOD5, IER3, MPZL2, MRPL3, CCDC149, TENM1, LANCL2, DNTTIP2, TTR, CMSS1, RNF169, WEE2, FTCDNL1, PTPMT1, GDF3, RBL2, PHB2, MCAT, IKBKE, DNPEP, ABCD3, NENF, DRG1, APOD, NIPA2, HSP90B1, PSMD7, CYP2C19, ZNF729, PLXNC1, SLC12A5, PHLDA3, LNX1, ENTR1, CAPG, TENT5C, HEATR3, VTCN1, FBLN7, CD209, LTB4R2, NIFK, TOB1, PLK3, CEACAM20, SFT2D3, PTRH2, H2AC21, DOCK11, PLA2G4C, TSPAN15, RPL11, ABCC5, KCND1, COPE, FTSJ1, GPAA1, FOXJ1, DKK3, IGFBP7, NGDN, MRPS30, NLRP3, CCNG1, SPEF2, POLR2I, TP73, SESN1, WFIKKN2, TMEM176A, CNN1, PLCXD1, HSPD1, C6orf120, RNF150, ADAP1, TP53INP1, NDFIP1, ANKEF1, OTUD4, PSMD8, PDE6A, DDX28, YARS1, EXOSC6, AOC3, HSP90AA1, SLC7A2, SPI1, RPS27L, ATP6AP1, SLC38A7, OVCH2, VWF, TACO1, SULT1A1, POLR2E, SULT2B1, GPX4, ZP3, HSPA4, ALDH2, PDP1, RRS1, PKLR, TRIM64C, GUCY2D, STC2, SLC35B4, ADCY8, AEN, TRPM4, SLC12A6, HNF1A, CDKN1B, MEFV, BNIP3, ZP4, SLC7A8, ANXA3, H2BC21, ERAP1, CAPNS1, SRFBP1, LRRK2, BTF3, CDKN1A, ARRDC1, HYOU1, CITED2, ADGRL3, TMEM87A, GLIPR1, MRPL45, ULK1, PSMA5, ARPC3, MGME1, MAT2A, CKMT1A, SLC1A2, FABP1, RPS6KA1, FKBP15, AANAT, MAP3K20, TAF1C, BMP2, ABHD8, CASR, CCNG2, TTF1, CPN1, IL6R, RNF17, CASP10, NSUN4, PDZD7, IRF7, SLC3A2, PSMD12, ADI1, POLG2, CPVL, FOXRED2, NMRK1, TRAM1, POFUT2, SLC5A10, C3, MOGAT1, NIM1K, FBXW7, SLC35E3, DZANK1, B3GALT2, CD9, MARCHF1, TANC1, OSGIN1, F11R, CAPN2, THAP5, SLC16A8, CD200, SLC13A4, PSMB6, ARHGDIB, VPS72, ABCC1, CTSS, CLDN4, AK6, PTP4A3, MAP1S, PARP3, PHB1, MDM2, RNF24, ZNRD2, OCM2, VWA5B2, DDX56, DPP10, FABP2, UBB, XBP1, DHRS2, B3GLCT, H1-0, NIBAN2, DIPK1A, BCL2L1, GTF3C6, MED7, AGR2, ATF5, SAMSN1, HIBCH, RPL7L1, MCF2, RFX7, ANKRD33B, ENDOD1, SLC35F6, DIMT1, PRDX1, TTC13, PSMC1, PMPCB, LYRM1, SLC10A7, B3GNT5, TUBA3E, EIF6, IGSF5, ZP2, GCLM, MYH7, MMRN2, FHIT, ZNHIT3, PLEKHN1, SNX11, PACSIN2, FUCA1, DCUN1D3, ZNF184, COL1A1, GBP6, CREB3, PRELID3B, PTGES3, SSB, DPCD, GBP1, RPL5, MRPS27, RRN3, GPX1, SLC26A4, NADK, GADD45A, CCDC124, EXOSC4, NUP35, MMP2, CBX7, ITPR1, RASL11B, SLC23A1, WNT5A, PRMT6
Column: NIHMS2135141-supplement-Suppl__Data_7.xlsx-24_hpf_up_Annotation-Gene_Symbol

Genes (860): TLE1, EP300, PPP1R9A, FNBP4, SRSF6, PCDH19, TYRO3, ATCAY, QKI, SUMO3, IPO7, MPZ, SMC4, SLC4A1, MIPEP, SYT12, MECOM, KMT2A, CACNA1A, HECW2, ANKRD12, SPC24, AKAP13, TK1, MLXIP, JARID2, FITM2, ROBO1, CHAF1B, VASH1, DPP4, KIF15, RND1, FARP2, RNF220, PLAG1, PHF19, MSMP, HPF1, DYNLRB1, HAS2, CSK, GDF11, MKI67, MSI1, ADAMTS3, PPP1R14C, BLM, EXOC1, CASP3, NCOR1, MCTP1, ESPL1, RBBP8, LRRC4B, HAUS5, SOX11, NEGR1, PCDH11X, CA13, TOP2A, NDUFA2, ZNF532, LIN28B, KAT6A, SYNE1, SRCAP, HMGN3, BUB1B, HBE1, COL22A1, CNOT3, ANAPC5, UTP20, SP5, OAF, GLB1L, ASL, LPL, SNRPF, MFSD2A, SRGAP3, WASHC4, CNTNAP2, WIPF2, ZFHX3, HLTF, CCNC, BAALC, BMP1, SLC6A13, ADSS2, RBM25, GNG3, ZNF292, MASTL, EWSR1, NCAN, CELSR1, FKBP5, E2F8, SFI1, CMTM7, UHRF1, DLL1, RTF1, SCOC, PBRM1, MUSTN1, COL7A1, PPP2R1B, KIAA1210, MUTYH, MDC1, PRMT1, SHF, DAD1, MCM3, PCDHB3, CCDC85C, STX1B, BOC, HIF1AN, MIDN, ATP5PF, SP1, MYO5A, TRPM2, GAS1, CXCL12, CORIN, SMTN, AKNA, UTP25, PLXNB1, MAPK11, MNT, ARF1, SLC6A11, CEP170, GRIA2, NDUFV3, CD163, ATP5F1E, MUC5AC, PNRC2, ITGA2, ARHGEF7, FAM133B, TSHZ3, HNRNPAB, MGST1, ZIC4, OGT, VEPH1, MN1, NES, KERA, CAMK2B, POLA2, ADSS1, HADHA, AP1S2, FEN1, SERPINE3, SPAG5, TBC1D4, SUPT16H, ADD1, CDH26, RBFOX1, CHRNB3, EDNRB, ZMYM4, CSMD2, RGL1, EBNA1BP2, SYNE2, HES5, HNRNPA0, UBE2I, PLK4, SMC5, WASHC5, RAP1GAP, EEIG2, MBL2, METTL23, NOD2, USP39, CREBL2, SLC12A2, RBM8A, ASPNAT, LLGL1, LMO7, PKIG, FABP7, LRRN1, GDF10, ESCO2, PIK3C2B, SH3BGR, NSD3, SEMA6A, ZNF729, CRY2, LIG1, RHOU, FHDC1, SMC2, MSX1, RIF1, ZNF438, FRY, SMARCD3, IGSF9, DBX1, ATP1B4, NACC1, MYO15B, RO60, ARHGEF28, POLA1, TTYH2, MYOT, SCRT2, MEIS1, DNMT1, POGLUT1, MIEN1, HNRNPUL1, PLEKHO1, HAUS7, LCA5, RIPOR3, CENPW, TSPYL2, HAUS4, DRAXIN, AGL, KCNMA1, HTR2C, SUB1, HSPB8, UBA6, EPHA3, CPSF4, TTK, CDH2, NME2, CHTF8, PAK6, ADGRL3, NR2F2, TAGLN, DNA2, TMEM47, FZD9, ZEB2, GIPC1, PLXDC2, KIF14, ACBD7, DDX11, LRP1B, SELENOO, CBFA2T2, CECR2, MYBL2, CENPI, MYOM1, EFNB2, BRIP1, MYCL, SMARCA5, DIS3, SLAMF6, NME7, ITGB4, GPM6B, NCAPG, CDC45, ACTC1, CACNG4, SLC35D2, IGSF9B, CACNA2D1, LAMA4, APLN, AOX1, U2SURP, DHFR, KNTC1, MXD4, SOX3, SH3BGRL2, KIF20A, WDR24, ASPM, SEMA5B, ACSL3, EPHA5, KANSL3, FAM168B, FAAP24, SP4, NCAPD2, PTP4A1, FLOT2, NOVA1, RPA1, EEF2, KIF18A, PTDSS1, CLDN19, SALL3, TGFBR1, USP28, ZNFX1, NUSAP1, AQP4, NRARP, PHGDH, TSPAN2, NKD1, ANKLE1, CXCL14, ITSN1, RPA3, KYAT3, LGALS3, DUSP29, TAF1, HAUS8, MPP3, CLTC, CLMN, DHRS3, ARNT2, CIC, SCAPER, UBE2D4, TMEM263, MYO1B, COL6A2, MCRIP1, TBPL1, TNRC6C, BPTF, PAG1, FMR1, SOS2, ARL5B, PAX7, HES6, IQSEC1, ARL13B, PRKD2, ZFP36L1, MYH7, VCAM1, HES1, EIF4G3, DBF4, DAB1, PRKAB1, TF, TRIM3, RPGRIP1L, ANAPC1, LRRCC1, TERT, TCERG1, PCM1, GREB1, FKBP1B, RRM1, SMIM7, RYR2, ARL3, DUSP1, MELK, SUPT5H, ALAS2, GPSM2, NDST1, HELT, PRSS12, HOPX, MMP14, MBD2, TACR2, DBI, RCOR2, SLC38A4, PCDH1, ACTA1, PAX6, CCNI, BLOC1S3, CERS2, NOTCH3, ITGAL, WDR48, CACNG1, NCAM1, QSER1, HMGN2, TOMM6, SLC44A5, ANGPTL2, ZIC3, LMO3, SHKBP1, POU2F1, PRP4K, FKBP4, COMMD1, SNU13, BCOR, GLI3, H3C15, ZC3H12B, MT-ND6, UBE2V2, OTX1, CDCA7L, PHIP, CSPG5, CACNG2, CKS1B, CLIP3, HEBP2, MCM6, DLL4, DCAF6, HDX, NDUFB4, CD82, EXOC3L1, KIF2A, IRX2, NUF2, KAT7, CTNND2, CHTF18, ABCA1, MYL1, C6orf62, CTDP1, CLK2, CPED1, FBXO42, KPNA2, GYG1, XRN2, FGFR1, PSMC3IP, SUMO1, HOXB8, SMC3, ADAMTS14, STAG1, PDS5B, SIPA1L1, MEX3B, CACNA1E, FAM117A, KIF2C, FBXO9, MBD6, CHRAC1, PPFIBP2, SH3BGRL3, VAMP5, ZNF184, PRR12, TOP2B, SLIT1, PYROXD2, RERE, BRK1, TENM4, LEFTY2, VEZF1, WDR62, CENPT, ACTA2, TCF3, THOC2, RALGPS2, USH2A, OLIG2, SENP1, BICD1, FOXM1, MXI1, AKT1, TMEFF1, SKI, BANF1, AGO1, ATAD5, BAZ1B, SCARB2, OPHN1, CTBP1, TPP2, ARID4A, CIRBP, SLC27A1, TGM2, ASF1A, EEF1E1, POLL, NCKAP1, POLQ, TCTA, NLRP3, SLC27A2, WFDC1, ARHGAP19, CACFD1, ARHGAP12, CDC42, SH2D3C, FCGBP, PHF2, CKAP5, VSX2, KIRREL2, GRIN3B, SERP1, ARHGEF10, GNAO1, TAF2, CENPF, LARGE1, ASCL1, CELSR2, ME3, SGCD, BCL9, DIXDC1, NVL, SPTBN1, LSM7, SLC7A5, PHF21A, CHFR, ADGRD2, EPHA2, CDK2, CENPX, WDHD1, PAN3, ARPP19, SMPX, TNS2, CEP135, PHACTR4, MED12, AP2S1, TMEM130, CPXM2, ZNF281, TRDN, WASF3, HHIP, MAP7D1, SLC2A9, POLD1, ATOX1, ATN1, BICC1, OTX2, PBX4, MXD3, IVNS1ABP, TBC1D12, COX7C, SSBP2, ANOS1, BRD8, POGZ, MMUT, SPTBN5, TTN, PCNT, NCALD, NFYA, TOX3, TENM2, FBN1, WDR76, CACNA1S, NAA38, STAB2, EML1, PASK, SYT3, C1orf115, DNMT3A, NEB, ORC5, RAF1, DGKG, NIN, CCNQ, KDM2A, GINS1, PDZD2, TLN2, GYPC, NKAIN1, SERF2, POLE, SFRP1, LBR, ACHE, EIF4EBP2, BCL6B, NOTUM, SCUBE2, TICRR, ATP5IF1, XPO7, FHOD3, TOMM5, ACSL5, PTPRN2, MYADM, NDST4, FMN2, KLF8, THBS4, ISOC2, COXFA4, MSN, GOLGA7B, ASAP2, PTPRZ1, CDC25B, UNC119, SDK1, EFNA2, VPS13A, HDAC3, HMCN1, S1PR1, E2F2, TARDBP, ODF2, CHAF1A, PLAGL2, MTSS2, CTBP2, BUB1, MBNL1, FBXW8, INAVA, NEDD8, PPM1A, NCAPG2, BRSK2, ADH1B, TECTA, MCM10, EHMT1, IL1RAPL1, SETD1A, PFDN1, ZNF706, KMT2E, WNT7A, LRP5, STMN1, MRPL53, RAB11FIP4, TPX2, NSD2, KIF21B, ATRX, KIF13A, FAH, CILP, ATP6V0A2, HCFC1, ARL2BP, COX6C, RBP7, PIEZO1, ARHGEF40, PTER, ALDH1L1, TBC1D31, KIF26B, MYOF, CIP2A, RIMS1, PAK2, ARHGAP35, VWA2, SAAL1, CPAP, ADGRV1, MYH4, CALM2, ARK2C, KRT18, CENPH, CA10, SLC6A8, ANKRD11, ACIN1, RFC1, WDFY1, SLC1A2, DSN1, PROX1, PRKDC, CNOT6, TFDP2, CDCA7, CALM1, RAD50, COL1A1, MSH2, GRIK2, PCDH18, HMMR, GNG7, MED13, NKTR, RAD54B, MCM5, JADE3, OLIG3, ARHGAP4, TSHZ1, LUZP2, SLC25A4, GRB10, PHF10, ST8SIA2, CENPE, LRIG1, MIB1, ALDH7A1, POU3F2, SSRP1, XIRP2, KIF20B, ETFRF1, RASAL2, EIF3E, C1QTNF9, PPP2R2D, SOWAHC, PKD1, MOV10, AK4, FABP3, H3-5, ATP5ME, TTYH3, RTEL1, GAS7, CNTLN, TCF20, EFCC1, CNBP, SLC29A1, ADAM22, PHEX, ROMO1, TIMM13, MCM8, LYRM9, PARP2, SPEG, NPAS1, POLR3GL, CHL1, DLG5, PCDHA8, RBM4, TMEM86A, RNASEK, DTX4, PRTG, ABCA5, LSM14A, H2BC21, PLXNB3, OTP, TCAF2, MTA2, PMF1, GSX1, CCNE2, SNAP91, GCSH, TNFRSF14, DEPTOR, SVBP, TMSB4X, UBAP2, PAX3, EPC1, HELLS, KDM6B, SCRT1, XDH, SALL1, TNNT3, NUMA1, GPM6A, KIF4A, XRCC6, LRRC17, NAT16, BRWD1, DCTD, MAF1, ST8SIA1, SNTB2, WAPL, CYCS, SLC2A1, SCN1B, PDC, ZMYND8, CEMIP2, RECQL4, CCNDBP1, PAX2, DPY19L1, CMTR1, MAML1, MCCC2, CUL4B, JAG1, HACD1, WDR45B, FOXO4, STAU1, SETDB1, STAG2, RBL1, SOX2, KRT17, GNB2, METRN, CTDSPL2, ADGRF5, BAZ2B, LDB2, GRM4
Column: NIHMS2135141-supplement-Suppl__Data_7.xlsx-24_hpf_down_Annotation-Gene_Symbol

Genes (512): PAK2, PRICKLE1, NOTCH3, USP32, IKZF2, PPP2R1B, XPR1, TIAM2, IGF2BP2, PKDCC, COPS9, GET4, NIPSNAP1, GNG2, ANKRD6, DDR1, BIRC6, SEC23A, SASH1, NOS1AP, MPP1, FAM184A, ERBB2, DOCK11, GRID2, WHR1, NFKB1, PRPF39, ANO1, CACNA1A, RELCH, TRIM62, PMP22, EVA1A, RASA1, AK5, NRXN1, STK26, SFSWAP, EBF1, PTH2R, KLHL2, PTPN13, A2M, CEP63, SLX9, LIMK1, SF3B3, GAMT, CSRP2, ECRG4, ANKRD28, TRAP1, GRK4, GPX4, PRDX4, PRKD2, GABBR2, E2F1, CENPW, ITPR3, EHD1, STIM1, NOP2, CRP, NUDCD1, PTK7, DHRS11, ACOT7, RAP1A, RNGTT, ADIPOQ, RPN2, KIRREL3, HCN1, SLC75A1, NDUFC2, GLI2, SLC25A23, USP54, WNK4, TPST1, MCTP2, CACNA1B, PLGRKT, TMTC4, CAMK2G, CHMP4B, EFR3A, DCLK2, SLC35A3, GFUS, PXN, CD109, SH2D1A, EFHD1, FAT1, LPAR2, SLC39A5, SEZ6, ASTN1, ROBO3, CTSC, AHR, PLA2G12B, PGS1, SLC25A10, B4GALNT4, DNMT3B, EPB41L3, SLC30A7, PROM1, ARHGAP44, SNAP29, RPA1, SSBP2, FNDC3A, SERPINI1, AGO3, RASSF2, ONECUT2, STBD1, EPPK1, SND1, SPECC1, WWTR1, CAPZB, NECAB1, GSK3A, LAMC1, LARP4, UBALD1, LAMA1, PRKD3, DOCK1, BRWD1, CARHSP1, ALCAM, NAV1, CHRD, ZNF184, HDGFL2, RELL1, TOP2B, CAPN2, ATP2B3, YAP1, ARHGEF25, WAC, ATAD2B, ADGRV1, POLRMT, KCNAB1, MED23, SEC13, PTPRF, XPNPEP3, UACA, PIGL, ZDHHC8, CA9, YEATS2, SORL1, ATP2B1, CLUH, GREB1L, TRABD2A, PDCD5, CSPP1, ACTN3, XIRP2, PKP1, STRA6, TENM3, POF1B, ATP2B4, RNF44, SLC4A11, EPHA7, DSP, MBOAT2, MAP1LC3A, JUP, MTHFD1L, CAMK2D, MYCBP2, MPV17, RNF145, LARGE1, STRBP, DMXL1, DVL2, EIF2AK4, TENM4, MAP4K4, TBC1D7, BMPR1A, MBL2, NID2, SLC47A1, PKNOX2, SLC20A2, OTOA, NRXN2, DTL, TNIK, LMX1B, DLG3, CBS, EPHA3, KDM6A, TMEM131, TJP1, PDE11A, ATL2, SNAPC3, PTPRK, GJC3, DNAJC17, NDRG3, INTS7, ELAVL1, KCTD5, SLC68A1, SDC4, ZZZ3, GRIN2D, KCNH5, PWP2, MAGI3, NUP188, BICDL1, NR6A1, PFAS, COL4A5, JARID2, TNFRSF19, ATRN, FGF13, OXCT1, FGFR1, ARK2N, TCF7L1, SLC22A23, MIA3, JADE3, PFDN1, STARD13, LRIG3, EMP2, GLE1, MFSD6, HNRNPC, PLXNA2, NBAS, LRCH3, GPR158, YLPM1, ARHGAP24, CHD7, IL1RAPL1, ZNF827, CRYBG1, ABCC3, SLC39A14, FAM20B, SUMO2, SLTM, MADD, MAGI2, CNKSR3, FBXO11, GULP1, THRB, LZTS3, SAMD11, RPL5, PPP2CB, DDX47, CLTCL1, SMAD4, EPHA2, ARHGDIA, FN1, CAVIN2, VWA5A, PLXNB2, UCKL1, CD9, MAX, AKIRIN1, DEF8, FRMPD4, TFEB, SLC34A2, POLR2L, POLR1G, RALGPS1, LHFPL6, GPATCH2, AP3B1, SLC43A1, PRMT9, ULK2, APLP2, LLGL2, CD2AP, ABCA2, MFF, DAB2IP, CTNNA2, PDE8B, PLXNA3, PDZD8, COG5, ROR1, REEP3, KDM4B, SDK2, FAHD2A, PHF21A, CORO1C, COL12A1, B4GALT3, VPS13D, SNTA1, ARAP2, PRKCE, FRAS1, TCF25, PLS3, DENND6A, SP7, CEACAM5, STRN3, ARHGAP32, CTNNA1, TLCD2, KIRREL2, ANKH, PLEKHA6, TSPAN2, PDE10A, URB1, PDCD10, MAPK14, SEPTIN2, GRIK2, SEPTIN8, FREM2, RECK, DHX15, ADAMTSL2, MIB1, CLDN8, PARD6G, LAP3, RCL1, CCDC134, SSBP3, EPAS1, TMEM132E, DNM2, VPS8, MAOB, MUS81, GMDS, PTGS1, WDFY1, SPON2, ACAT1, SPPL3, GSTCD, MAP7D1, ARHGEF37, ARL6, GOLGA4, LAMB1, SCIN, NLRP3, PCSK5, TACC2, ITGA3, SMARCA5, PSIP1, GABRA5, MARK2, MYL9, PREX2, PALLD, DDX18, CLGN, CEP192, ADAM9, UTRN, GRM4, TDP1, MSH3, CDH13, TAF7, ZNF513, SMARCA2, LTB4R2, VARS1, USP10, SUGCT, MEF2D, DAG1, MIPOL1, PIK3R3, MFSD8, IQSEC1, SLC12A6, CDC14A, SMCHD1, DR1, ANO10, AGO1, PSD2, DDX39A, NDST4, PRKAR2B, DHX36, PLEKHA7, KCNK10, CNTN4, ANKHD1, C6, WDR35, BARD1, CSMD2, SLC12A2, ENTREP2, TDRD6, CAPN9, IGDCC4, NRBP2, MYH9, HINT2, GIGYF2, PTPRS, CFAP91, NAA38, PITPNM3, ARHGAP12, MRPS22, STOM, RAPGEF3, NBEA, ESRP1, TNIP1, NPM1, PPP1R9B, PTDSS2, MACROD2, SPTAN1, TMEM147, ARID3A, BMPR1B, NNT, NOD2, ADGRL2, XRN2, ZNF729, PEX7, RIPK2, CAMK1, BCKDK, MEGF9, TP63, EIF4H, GNA14, ESAM, PSMA6, HIF1A, HEATR5A, VAPB, MPP2, RASGEF1B, MIMS1, MCPH1, TNKS, ST3GAL3, MBP, XKRX, MEFV, RXRA, PLXNB3, PEF1, PRSS48, HELZ2, RNF220, ABTB2, GMPS, DIP2A, TENT5C, CCND2, ARHGAP27, ESYT1, P2RX7, SMC5, STOX2, ADISSP, ATP10A, GALNT2, PLCE1, TEC, CPNE5, SPON1, PLXNB1, TEAD1, GPR153
Column: NIHMS2135141-supplement-Suppl__Data_10.xlsx-Budstage_Annotation-Gene_Symbol

Genes (881): RAD51B, IL1RAPL2, TCF7, TPK1, FMNL3, LRP1B, CACNA1G, PPP1R14A, PLAT, RARA, SCFD2, HDAC4, TRABD2B, RELCH, PALS1, ZBTB16, ARHGAP10, CNN1, ZNF664-RFLNA, ABCB6, AGMO, LMX1B, SLC6A9, UBE2E2, IMPACT, EVI5, EPHB4, WNK4, SLC4A2, ANAPC1, MYO10, MYO1B, CLIP2, NAV3, IP6K2, NRBP2, ZMAT4, TIMMDC1, ESYT2, TNFSF10, COL7A1, RPTOR, FNDC3A, MGLL, NOL11, LPP, CNTN2, PCSK5, GNG12, SAMD5, ASPNAT, PTPRN, JAK2, DENND6A, ARHGAP32, BOK, SYNE1, MYO7A, WAPL, CLSTN2, ENOX2, WNT6, SEMA6A, ERC2, ARL6, SYT2, DIPK2A, ITSN2, IPO11, TUBGCP3, ENPP1, KMT2C, NPR1, SIRT6, NVL, BAHCC1, UNC119, DVL2, JARID2, MTSS2, CHL1, ADGRA2, NEGR1, SPAG9, PAM, SEMA4F, PLPP2, ZNF512B, PPIH, EPB41L1, PLCD1, RNGTT, VPS8, IDH3A, WWC1, MAOA, PTPRF, PINX1, NEK7, LMTK1, UPF1, COL16A1, CSMD2, SHQ1, GRIA4, KHNYN, NAV1, TBC1D32, ESYT1, UXS1, HINT2, PAX7, TMCC1, CLUH, CLGN, TACC2, APLN, ATP2B4, PIBF1, GSE1, PPP2R5C, PRKCE, NRG3, COL4A6, WNT3, FNBP1, TMEM132D, BMPR2, USP45, FGFR3, ELAVL4, ARHGEF28, PPFIBP2, KCNH5, TSNARE1, ADAMTS3, CDC14B, HRC, TRMT61A, SLIT3, ADAMTSL5, MID2, PPFIBP1, PLS3, RUNX3, SEMA5A, SP1, PDE11A, PPP3CC, DOCK8, ABTB2, GLRB, ESPN, GALNT14, FURIN, IQSEC2, FAT3, STXBP5, DBNDD2, GRIP1, PIK3CB, MAPK14, DIP2C, FNTA, TJAP1, KCNMA1, NOTCH3, GSTCD, HAUS8, RNF220, ITPR1, CXCR4, ACAT1, CDH7, PLEC, GET4, COLGALT1, GRID1, MSI2, FRMPD3, AXIN1, CYFIP1, PDXK, SNRNP35, TBCA, KCNQ2, SLC43A1, DEF8, AHNAK, CNTN4, NOS1AP, MEGF6, ASPH, ATG16L2, TAF6, CTNNA1, COPS9, SLC8A3, SCN8A, DNTT, GRIK4, PMEPA1, PLEKHG4, EHBP1L1, MADD, UST, MTRR, TIMM50, RNF24, TMEM260, GBE1, SETX, PMS1, MACROD1, CTDSPL, ADAM22, VPS50, TANC1, ROBO1, RPL15, SMAD4, FARP2, ULK2, MED12, EML5, MCPH1, PRCP, CWC22, DVL1, IPO13, PCDH19, MAGI2, FCHO2, RNF216, NCOR1, XPR1, MACROD2, PRRC2A, DGKZ, ARID3A, MDGA2, NHSL1, STARD13, CLYBL, COL15A1, UBE2O, ZNF644, PPP2R5A, SLC34A2, PCLO, SUCLG1, CTNND2, PLEKHA7, ADGRB3, CBS, RHBDF1, SNAP25, FAT1, SORT1, RTN4R, CDK17, ECRG4, MVB12B, ARHGDIB, SPPL3, RAP1GAP, SH2B3, IGSF9B, SLC36A4, FMNL2, ZBBX, CYB5D1, SDK1, PCDH17, GRID2, ARL15, FKBP10, ALDOC, STAG1, AGBL4, SNX4, SEPTIN12, PACRG, FNDC3B, PBX4, CBLB, RYR2, TTC23, PKNOX2, USP32, CADM1, RELA, SLC2A2, TBC1D9B, HYDIN, COL5A2, PRDM16, DIPK1A, SEPTIN2, CHMP4B, UBASH3B, SIPA1L1, PTN, NTNG1, WNK1, PLEKHA6, ACSL3, MEFV, BMPR1B, SLC25A42, NDST1, CAMK2G, MMUT, PSD3, CAMK1, ARHGEF10, GPATCH8, SETD2, ABCA3, UGT8, QKI, INTS6L, ITFG1, EBF1, SDK2, MS4A4A, MAGI3, PLCE1, TMEM147, TRDMT1, CHD9, TPST1, RIMS3, PTPRU, ASAP1, PLEKHH1, ARVCF, ABCC5, NUBP1, PRRC2C, ACAP3, TMEM163, TEAD1, WDR18, PKDCC, ECH1, NFKBIE, LPCAT1, CD7, RMDN1, BRIP1, MAPK10, POLR1A, TTN, HOMER1, GLI3, MRTFB, CHSY1, USP43, ITGB5, WLS, ANXA4, PIK3R3, UTRN, SLC4A10, GTF2E1, GOPC, GLI2, PCNX3, PRSS12, NCOR2, IL1RAPL1, SMARCA5, GRIA1, CAMKK1, MAP3K4, PIWIL1, LRCH4, BTK, CCDC18, CYFIP2, RPN2, SLC7A1, DYSF, DAPK2, TNPO1, PLXNA2, PSPC1, USP31, ADSS2, SLC49A4, CHTOP, B3GLCT, UBALD1, HLA-B, IQSEC1, MAPK8IP3, DNMT3A, IL1R1, SPON2, SLC45A2, LRBA, CDH1, ABCB7, PITPNM3, EXOC6B, PRMT3, ITGA9, SLC38A10, SUCLG2, PRSS16, MYOT, HK1, KLC1, AAK1, KLHL25, RAB3D, DNM3, TNS1, DDX18, CPNE5, FTO, UNK, CNTLN, RSPO1, DCLK2, MBP, ITGA3, ANKFN1, GOLGA4, ALOX5AP, PFDN1, DCHS1, SMC1A, C2CD5, FAHD2A, SLC44A5, ADCK1, DCN, NRG2, DNAH11, GREB1, GRM4, ZNF729, FAM117B, GAPVD1, SLC4A7, SLC29A1, TRAPPC8, ANKH, DNAH2, SSH1, ANKHD1, STT3A, FUT8, DYM, MRPL39, NOTCH2, KHDRBS2, BBS9, TET1, CASK, ARID1B, FKBP5, SH3BP5, MYCBP2, CD200, CERKL, RANBP3, CROCC, SPOCK3, NBAS, GRK6, ABLIM2, VWDE, RBFOX1, CDC42, PAX5, EFL1, GULP1, SGPP1, PHACTR1, DLG2, SMARCA2, TTLL5, ARHGAP24, CCND2, ADGRL3, MGAT4A, GNG7, ADARB2, PLCB3, DISC1, TENM2, SVEP1, SYT9, KIDINS220, P4HB, ANKRD10, FANCB, HS3ST3B1, IGDCC3, DHX36, ABTB3, VKORC1L1, PALLD, KIAA1217, PIAS1, SLC37A4, IQCH, ARHGDIA, TPM1, CDH11, USP36, BTN1A1, CACNB1, PLCD3, GRAMD1B, KIF21A, PPP3R1, DSP, ENSA, OCA2, NCK1, IPO7, CDK5RAP1, SHANK3, BABAM2, DACH1, TOX3, PTPRS, PPM1L, BCAR3, TYR, DMD, SLC15A4, LIMCH1, FSTL1, LRP8, MRPL20, CTNNA2, MARCHF5, PSIP1, EXOC6, BCAS3, PDZRN3, PDIK1L, TIMP2, CORO6, NAPG, CPEB3, WNT10A, SP5, MPRIP, CAVIN2, RHOBTB1, ADARB1, CAPN5, ROBO3, CYP2J2, NDST4, LARGE1, ATRN, SPNS2, OTUD5, GRIA2, CEP112, CPLX3, PTPRA, THSD7B, GPI, ABI2, PRICKLE2, COL4A5, PLXNA3, LETM1, DNAJC24, CD2AP, BIN3, LMBRD1, PTPRN2, KLHL29, MYO16, RASA2, MYBPC2, MPP2, ADAM10, SORL1, KCNJ13, GLCCI1, FOXP1, LXN, FAM20B, NLRP3, NRXN1, PPP1R21, RASSF7, UGCG, NKAIN4, SLC25A1, INTS8, SCARB1, EPHA4, METAP2, SMYD3, CYTH3, CWC27, ATP2B1, APEX1, ASAP2, GHR, DGKI, AP1B1, TNC, MIA3, GSK3B, CYP24A1, REEP3, PDE4D, VPS4B, PLEKHA1, CUL4A, RTF2, MAN2A1, CASKIN2, ADAMTS14, AGRN, SH3D19, EPB41L5, ADK, MARCHF8, PIK3R5, YTHDF3, RSPO2, OGDH, SBF2, PLCH1, AOPEP, PRKD2, SLC1A5, PDE4A, SGSM2, ASIC2, TOX, MRPS30, FGD4, LAMA1, HRAS, ATP11C, GABBR1, GAA, SULT2B1, MTO1, SHROOM2, ACLY, EIF2AK3, P3H4, PPP2R3A, LOXL3, TNFRSF19, KLF3, ITSN1, KREMEN1, POLA1, GAS7, DIAPH2, RTN1, ARL13B, FBXW7, TENM4, DRD2, EIF4G3, MPV17, KSR1, MAGI1, CDC73, ARHGAP17, WNT9A, ANKRD28, GPHN, FOXP2, PCSK1, ULK4, NUDT4, PPARA, WAC, LONRF2, NUP214, PIGG, PWP2, PPP1R14B, SEMA3A, EBF2, AASS, RIPK2, IGSF3, ZEB1, SORBS3, RALGPS2, PTPN4, VSNL1, IGFBP3, SASH1, IGSF9, ACOT7, ERP44, NLGN3, TDRD7, USP54, TLN2, RAVER2, ERGIC1, UBXN7, RASA4, VPS13D, DOCK1, FRMD4B, DCBLD1, AR, GRK5, DIAPH3, AP1M2, DAAM1, BANP, IPO4, SEMA3E, CDH4, NCAM1, TMTC2, EBF3, FREM3, EFHD1, ANO10, CELF2, MAOB, SNTG2, ANK3, EPC1, CNNM2, PPP1R13B, TLK1, RAPGEF1, VAV2, CLTCL1, ABLIM1, PPM1B, MAP7D1, TRIT1, BCOR, WNT5B, SEMA6B, ELOVL6, CGNL1, FBLN2, CLASP1, RABGAP1, NAV2, HIF1AN, SYT7, PEAK1, NFASC, RGS6, TMEM151B, OTOA, CAVIN1, MCTP2, OXR1, ST3GAL3, YWHAZ, MERTK, GPR158, SLC66A2, XRN2, SIAH2, NOTUM, DPY19L3, RIMS1, PLCXD3, NPTN, HMCN1, ST6GALNAC3, CPLX2, PDS5A, RAB4B, BIRC6, GAD1, RABGAP1L, JPT1, MARK3, ATP10A, HPCAL4, LRMDA, NTSR1, MYH10, POT1, EIF3E, SNX9, MCF2, NEO1, CLK1, RNF38, NRP2, UNC13B, GMDS, MED27, VCL, LIMK1, RALGAPA1, CFAP57, FRAS1, SCRN2, MMEL1, GRIK2, PCYOX1L, DISP1, COL5A3, PARP8, LIG1, NSD3, ACSS3, TWF2, VIPR1, MICU1, TOP2B, SGIP1, MTOR, ADCY8, L1CAM, CACNG2, CADM4, TTLL12, IL16, LDLRAD4, BLMH, SLC25A26, RSRC1, ELF1, MYO9A, ARB2A, ADISSP, KDM6B, CHD6, BRSK2, ADGRL2, TRIM3, HS6ST1, DBN1, CIT, DCTN1, SKI, LNX1, RAD50, KLHL24, DTL, KIRREL1, BCL9L, ZMYND19, INPP4B, CDC42BPB, ZNF184, SPOP, RERE, CACNA1A, CNTNAP2, HELZ2, MRPL3, MTNR1A, OSBPL10, LZTFL1, CAMK2A, ROR1, ARHGAP35, RRAGA, DLG1, AFF2, SDHAF3, SH3KBP1, STARD9, HSPG2, NHEJ1, RTTN
Column: NIHMS2135141-supplement-Suppl__Data_10.xlsx-24_hpf_Annotation-Gene_Symbol

Paper: PMC12863336
